Source: Rummagene, which extracts columns of genes from supplementary tables. Genes are given as human symbols even where the study used another organism, and not in the table's order.

Genes (9): ATM, BRAF, BRCA2, BRIP1, CDK12, KRAS, NBN, PTEN, TP53
Column: Table_1.xlsx-somatic-somatic_mutation1
Caption: repositories. The names of the repository/repositories and accession number(s) can be found in the article/**Supplementary Material**  Click here for additional data file

Genes (23): AR, ATM, ATR, BARD1, BRCA1, BRCA2, BRIP1, CDH1, CDK12, CHEK1, CHEK2, ESR1, FANCA, FANCL, HDAC2, HOXB13, KRAS, MRE11, NBN, PALB2, RAD51C, RAD51D, RAD54L
Column: Table_1.xlsx-somatic-somatic_VUS1
Caption: repositories. The names of the repository/repositories and accession number(s) can be found in the article/**Supplementary Material**  Click here for additional data file

Genes (21): ATM, ATR, BARD1, BRCA2, CDK12, CHEK2, ESR1, FANCA, FANCL, HOXB13, MRE11, NBN, NRAS, PALB2, PPP2R2A, RAD51B, RAD51C, RAD51D, RAD54L, STK11, TP53
Column: Table_1.xlsx-somatic-somatic_VUS2
Caption: repositories. The names of the repository/repositories and accession number(s) can be found in the article/**Supplementary Material**  Click here for additional data file

Genes (7): ATM, BRIP1, CHEK2, FANCL, RAD51C, RAD51D, RAD54L
Column: Table_1.xlsx-somatic-somatic_VUS3
Caption: repositories. The names of the repository/repositories and accession number(s) can be found in the article/**Supplementary Material**  Click here for additional data file

Genes (5): ATR, BRIP1, CDK12, HDAC2, STK11
Column: Table_1.xlsx-somatic-somatic_VUS4
Caption: repositories. The names of the repository/repositories and accession number(s) can be found in the article/**Supplementary Material**  Click here for additional data file

Genes (8): ATM, BARD1, BRCA2, BRIP1, CDH1, NBN, PALB2, TP53
Column: Table_1.xlsx-germline-germline_mutation1
Caption: repositories. The names of the repository/repositories and accession number(s) can be found in the article/**Supplementary Material**  Click here for additional data file

Genes (27): AR, ATM, ATR, BARD1, BRCA1, BRCA2, BRIP1, CDH1, CDK12, CHEK1, CHEK2, ERBB2, ESR1, FANCA, FANCL, HDAC2, HOXB13, KRAS, MRE11, NBN, NRAS, PALB2, RAD51B, RAD51C, RAD51D, RAD54L, STK11
Column: Table_1.xlsx-germline-germline_VUS1
Caption: repositories. The names of the repository/repositories and accession number(s) can be found in the article/**Supplementary Material**  Click here for additional data file

Genes (23): ATM, ATR, BARD1, BRCA1, BRCA2, BRIP1, CDH1, CDK12, CHEK2, ESR1, FANCA, FANCL, HDAC2, HOXB13, MRE11, NBN, PALB2, RAD51B, RAD51C, RAD51D, RAD54L, STK11, TP53
Column: Table_1.xlsx-germline-germline_VUS2
Caption: repositories. The names of the repository/repositories and accession number(s) can be found in the article/**Supplementary Material**  Click here for additional data file

Genes (9): BRCA1, BRCA2, BRIP1, CDH1, CHEK2, FANCA, NBN, RAD51D, RAD54L
Column: Table_1.xlsx-germline-germline_VUS3
Caption: repositories. The names of the repository/repositories and accession number(s) can be found in the article/**Supplementary Material**  Click here for additional data file

Paper: PMC10091863
